Paper: PMC10121712 (part 35 of 38)
Source: Rummagene, which extracts columns of genes from supplementary tables. Genes are given as human symbols even where the study used another organism, and not in the table's order.

Column: 41467_2023_37437_MOESM18_ESM.xlsx-b_Mic_geneOverlaps-ADADvsCO_ADADvssAD
Caption: sAD, TREM2, and ADAD groups compared to controls (Supplementary Fig. 5 and Supplementary Datasets **15**)  Supplementary Dataset 15
Genes (395): ABCA7 ABHD12 ADA2 ADAMTS19 ADAP2 ADHFE1 AEBP1 AGO4 AKR1A1 ALDH1A2 ALKBH2 ANAPC16 ANKH ANKMY2 ANTXR1 ANXA4 AP1B1 ARAP3 ARHGAP12 ARHGAP4 ARMH3 ARSG ASB16 ATP6V1D ATP8B1 ATPSCKMT B3GALT4 B4GALT1 BAG3 BANP BAZ2B BEAN1 BLTP1 BTBD7 BTF3L4 C1RL CACYBP CBR3 CCDC30 CCDC59 CCDC62 CCDC85B CCDC88A CCM2 CCNG2 CCT3 CCT5 CCT8 CDC42EP4 CDC42SE2 CDH23 CDK18 CEP290 CERS6 CHORDC1 CHST1 CHST15 CIRBP CKS2 CLASP1 CLDN9 CLK1 CLOCK CMYA5 CNIH2 CNN3 CRLF1 CRLF3 CSF3R CSTPP1 CXXC5 CYP27A1 CYP3A5 CYTH4 DCPS DCTN4 DDB2 DEDD2 DEK DENND4A DENND6A DGKE DHFR DHODH DHTKD1 DHX57 DNAH17 DNAJA1 DNAJA4 DNAJB1 DNAJB2 DNAJB6 DPH6 DTNB DUOX1 DUSP10 EBP EFCAB7 EIF4G2 ELOVL5 EMID1 ENTPD1 EPS15 ETS2 FAM107B FAM13B FAM168A FBXL18 FCHSD1 FEM1C FGFR1 FHDC1 FIRRM FKBP4 FLNA FLVCR1 FNBP4 FOXN3 FUS FXR1 GAD1 GCNA GIMAP7 GKAP1 GLIPR1L1 GLS2 GMFG GPR132 GPR153 GPR85 GRAPL GRB2 GRID2IP GTF2IRD2 H4C5 HAVCR2 HEATR5B HFE HGSNAT HNMT HNRNPA2B1 HNRNPU HP1BP3 HRH4 HSD17B1 HSD17B4 HSP90AA1 HSP90AB1 HSPA4 HSPA8 HSPB1 HSPH1 IGF2BP3 IGSF21 IKZF3 IL18 INF2 INPP5A INSYN2B INTS10 IQCH ITGA9 ITGB1 ITPA JOSD2 KATNAL2 KCNQ3 KCTD5 KLHDC1 KLRD1 LCP1 LDAF1 LEPR LETMD1 LGALS1 LIPE LST1 LTC4S LYN MAGEF1 MAN2B1 MAP4K3 MARCHF2 MARCHF3 MAX MBD5 MBNL2 MCF2L2 METTL21A MFAP3L MGME1 MIB1 MIF4GD MILR1 MITD1 MKNK1 MLXIP MMP24 MNDA MOCS2 MORC3 MROH6 MRPL27 MRPS6 MSI2 MSN MT-ATP8 MT-ND4L MTCL2 MTSS1 MTUS1 MVB12B MYH11 MYH9 MYO1E MYOM1 NAA16 NAGLU NAIP NCOA2 NCOA7 NDUFAF6 NDUFB1 NEDD4L NEXMIF NFATC2IP NHLRC3 NIPBL NPC1 NPEPL1 NT5C NUFIP2 OSBPL8 OSCP1 OSGEP OSGIN2 P4HA2 PAAF1 PAPOLA PBRM1 PCBD1 PCF11 PDE4DIP PDLIM5 PDS5B PHACTR2 PHF1 PHTF2 PIGL PIGX PIK3CA PIK3CD PKDCC PLAT PLEKHA6 PLOD1 PNISR PNLDC1 POLR1G PPARG PPID PPIL3 PPM1L PPP1R15A PPP3CC PPP6R2 PROCR PRRC2B PSMC1 PSPN PTMS PTOV1 PTS R3HDM2 RAB11A RANGAP1 RAP1GAP2 RASL10A RBM4 RGS4 RHBDL2 RNF111 RNF34 RPL13A RPL27 RPLP1 RPS6KA1 RSRP1 S100PBP SAMD1 SAMHD1 SAMTOR SASH1 SCAF11 SCARB2 SECISBP2 SEM1 SEMA4C SFXN2 SH3BGRL3 SHLD1 SINHCAF SKA2 SLC25A12 SLC25A45 SLC25A53 SLC2A5 SLC35G2 SLC43A2 SLC4A8 SLC51A SLC5A9 SLC6A16 SLC7A11 SLC7A6 SLFNL1 SMAD1 SMIM19 SMIM35 SMURF1 SNX3 SNX31 SPART SPDYE3 SPDYE5 SPG7 SPINDOC SPOPL SPR SQSTM1 SRGAP2 SRGAP2B SRGAP2C SRGAP3 ST13 STIP1 STOML1 STPG2 STPG4 STXBP3 SUCLA2 SUGT1 SUMF2 TBC1D5 TBC1D9 TBKBP1 TCEAL9 TCP1 TFCP2 THNSL1 TK2 TM7SF3 TMEM131 TMEM163 TMEM39B TOB2 TOM1L1 TOP6BL TRAFD1 TRAK1 TRANK1 TRIO TTC28 TUT7 TVP23A TWIST2 UBE2D1 UNC93B1 USF3 USP21 USP47 USPL1 VARS2 VPS13B VPS13C VPS51 VSIR WDFY2 WDR6 WHRN WIPF3 WSB1 WWOX XPO1 ZBTB48 ZC3H11B ZC3H12D ZCWPW1 ZEB1 ZNF609 ZNF638 ZNF7 ZNF706 ZNF800 ZNF821

Column: 41467_2023_37437_MOESM18_ESM.xlsx-b_Mic_geneOverlaps-TREM2vsCO
Caption: sAD, TREM2, and ADAD groups compared to controls (Supplementary Fig. 5 and Supplementary Datasets **15**)  Supplementary Dataset 15
Genes (9): AGGF1 ALG11 ATP5MK B4GALNT3 GPR108 RAVER2 RPS27 TAFA2 ZNF649

Column: 41467_2023_37437_MOESM18_ESM.xlsx-b_Mic_geneOverlaps-APOE
Caption: sAD, TREM2, and ADAD groups compared to controls (Supplementary Fig. 5 and Supplementary Datasets **15**)  Supplementary Dataset 15
Genes (279): ABCC4 ABCF1 ABLIM1 ACTR1B ADARB2 ADGRB3 AGO3 ALDH18A1 AMMECR1L APBA3 ARHGEF10L ARL8B ARMH1 ASAP1 ASL ATP6V0D1 BACH2 BCO2 BEND6 BICDL1 BID BLVRA BLVRB BRIX1 C19orf25 CAB39 CACNA2D3 CANX CARNMT1 CARS1 CBFA2T3 CBFB CCDC12 CCDC137 CCDC167 CCND1 CCND3 CD151 CD58 CDK2 CEND1 CLEC11A CLEC17A CLPTM1 COA6 COL5A1 COPB2 CSGALNACT1 CSTF2 CTSK CTTNBP2 CTU1 CUL3 CYRIB DAXX DCAF13 DDX10 DDX31 DDX6 DENND1C DET1 DGAT1 DLG2 DNAJC2 DNAJC3 DPP3 E2F4 E2F6 ECSIT EHD4 ELMO1 EMC1 EMC8 ETHE1 ETS1 EVI5L FARSB FBXO31 FERMT3 FKBP5 FOXP2 FPGS FRMD4A FUCA2 GBA2 GBF1 GMEB1 GNB1 GNL3 GORASP2 GPR137 GREM1 GTF2F1 GTPBP4 H2BC11 HAUS1 HAUS5 HCFC2 HCN1 HSPA5 HTR7 ID2 IL13RA1 IL21R IPPK IRAK3 IRF5 ITGB2 JMJD4 KAT5 KATNA1 KATNIP LCOR LRPAP1 LRPPRC LSAMP LSG1 LTBP2 LYRM4 MAGI2 MANF MAPK10 MCCC2 MECR METTL16 MMGT1 MPDU1 MRPL34 MSH6 MTHFD2 MYOF NBEAL2 NBPF3 NDUFAF4 NETO1 NFATC2 NFKBIB NHSL1 NIFK NKAIN2 NKAIN3 NKAPD1 NLRP1 NOMO1 NOP56 NPRL2 NUP153 OPA3 OSTC P4HB PCYT1B PDCD11 PDE3B PDPN PEX10 PGAP6 PHAX PHB1 PICK1 PLAU PLBD2 PLCXD3 PLEK PLK2 PLPBP PLPP5 PMM2 PNP POLR3B POLR3C PPM1G PPP1R14B PPP1R7 PPP2R2B PPP2R5B PRICKLE3 PRKCE PRKN PSMA1 PSMD14 PUM3 PUS1 QPCTL QSOX2 RAB22A RAB39A RAB7A RAF1 RANGRF RBMS3 RCL1 REXO4 RFWD3 RFX2 RMDN3 RNASE10 RNF126 RNF185 ROR1 RPF1 RPF2 RPIA RPN2 RPS6KB2 RRP12 RRP15 RTF1 RUVBL1 SAE1 SART3 SCAMP3 SCIN SDF2L1 SDF4 SDR39U1 SEC16A SEC23B SEL1L3 SELENOS SETD5 SF3A3 SF3B5 SLC13A3 SLC16A1 SLC16A7 SLC25A13 SLC39A14 SLC52A2 SLC7A1 SMAD3 SMC3 SNCB SNRPC SPPL2A SQOR SSR2 SUPT16H SURF4 SUSD1 SV2B SWI5 TAGAP TARS1 TBC1D2 TBC1D20 TGS1 TIMM9 TMC6 TMC8 TNXB TOP3B TRAF3 TRAF7 TRERF1 TRIM44 TSEN54 TSPAN17 TUBGCP4 UBA2 USP53 UTP14A VARS1 VCF1 VPS25 VPS37C ZBTB7B ZFP36L1 ZMYM2 ZNF121 ZNF22 ZNF317 ZNF324 ZNF473 ZNF512 ZNF525 ZNF787 ZNF79 ZNF804B ZUP1

Column: 41467_2023_37437_MOESM18_ESM.xlsx-b_Mic_geneOverlaps-ADADvssAD
Caption: sAD, TREM2, and ADAD groups compared to controls (Supplementary Fig. 5 and Supplementary Datasets **15**)  Supplementary Dataset 15
Genes (976): AAMP ABHD11 ABHD12B ABHD14B ABHD18 ABHD3 ABLIM2 ABRAXAS1 ACER2 ACIN1 ACOT9 ACSM3 ACTR2 ACTR3B ADAMTSL4 ADCK1 ADCY7 ADGRE2 ADGRG1 ADGRG2 AEN AFF1 AFG3L2 AGAP3 AGBL5 AGRN AHNAK2 AIDA AIMP2 AKAP17A AKAP7 ALG3 ALKBH4 ALOX5 ANAPC15 ANGEL1 ANGPT2 ANKAR ANKRD12 ANKRD13A ANKRD27 ANKUB1 AP5M1 APEX1 APH1B APLF APMAP APP APPL1 AQP11 ARAP1 ARHGAP25 ARHGAP26 ARHGAP27 ARHGAP30 ARHGAP5 ARHGEF17 ARHGEF3 ARID1B ARID3B ARL16 ARL4A ARMCX4 ARRDC2 ASB14 ASH2L ASIC2 ASTE1 ASXL1 ATF6B ATL2 ATP11C ATP1A1 ATP1B1 ATP2C1 ATP6V1C1 ATP8B4 ATRX ATXN2 AXL AZIN1 B3GALNT1 B3GALNT2 B3GLCT BACE2 BACH1 BAX BCAR1 BCL2L14 BDH1 BHLHE41 BIRC6 BMI1 BMP2K BTBD9 C11orf65 C3orf49 C3orf70 C5AR2 C6orf89 CA2 CACFD1 CAMK1D CAMKK2 CAPN1 CAPZA1 CARMIL1 CASP7 CC2D2A CC2D2B CCDC39 CCDC91 CCDC97 CCNA2 CCNB1IP1 CCND2 CCNJ CCNYL1 CCT4 CCZ1B CD14 CD300A CD40 CD6 CD83 CD93 CDKN2C CEACAM1 CEACAM21 CEBPB CENATAC CEP68 CFAP100 CFAP70 CFAP92 CFLAR CHCHD7 CHCT1 CHD3 CHRM5 CHST11 CHSY1 CHURC1 CISD3 CLEC7A CLIP2 CLTA CNOT10 CNOT2 CNOT6L COBLL1 COCH COL19A1 COL9A2 COQ10A COQ2 CP CPAMD8 CPED1 CPNE1 CRYL1 CTCF CTSC CTSO CUEDC1 CUEDC2 CUL2 CUTA CWF19L2 CYB5B CYB5R1 CYP27C1 CYP39A1 CYSTM1 CYTL1 D2HGDH DCAF1 DCAF5 DCDC1 DCLK1 DDHD2 DDI2 DDOST DDX17 DDX3Y DDX50 DENND2A DENND3 DEUP1 DEXI DHDDS DHRS7B DHX30 DHX32 DIO1 DISC1 DLEU7 DNAJC17 DNAJC27 DNAJC30 DNASE1L1 DNASE1L2 DNM1L DNM2 DOCK10 DOK3 DPF1 DRC2 DRG1 DSC2 DUSP1 DUSP26 DYRK1A E4F1 EBI3 EBPL EDA2R EDARADD EDC3 EDDM13 EDEM2 EFEMP1 EFTUD2 EGR1 EIF2B3 EIF2B5 EIF3B EIF4B ELOVL6 ELP6 EMC7 ENGASE ENO4 ENOPH1 ENPP4 ENTPD5 ENTPD7 EPHB3 ERC1 ERC2 ERG28 ETFA ETV6 EVA1B EXD3 EXOC5 EXOC6 EXT1 EXTL1 EYS FAHD1 FAM114A1 FAM184B FAM217A FAM228B FANCF FBXL13 FBXL14 FBXL2 FBXO32 FBXO4 FBXW11 FCGR1A FCGR3A FGD2 FGL2 FILIP1L FKBP14 FKTN FLOT1 FN3KRP FPR1 FSD2 FTCDNL1 FTL FUCA1 GAB2 GAB3 GABRA1 GABRG2 GAGE10 GALNT2 GALNT6 GAR1 GAS6 GATM GCNT2 GCNT7 GFAP GGNBP2 GIMAP4 GIPC2 GLI3 GLMN GLS GNAS GNE GOLGA6L9 GOLGA8A GOT1 GOT2 GPANK1 GPBP1 GPHRB GPN1 GPR160 GPR22 GPR82 GPRASP3 GPX7 GRIK1 GRK3 GRN GSTM4 GTF3C2 GTF3C3 GUSB H2BC18 HAMP HBP1 HDAC4 HDGF HDHD3 HDHD5 HEATR3 HEPN1 HERC4 HIBCH HIF3A HIKESHI HIVEP3 HK1 HLA-DQA1 HMGB1 HMGN4 HMGXB4 HMOX1 HMOX2 HPN HPSE HRH2 HSPA1L HSPA4L HSPA6 HSPA9 HSPD1 HSPE1 HSPE1-MOB4 HUNK IAH1 IBTK ICA1 ID3 IDH3A IER3 IER5 IFT122 IFT57 IGSF6 IKBKB IKBKE IKZF2 IL17RA IL1RAP IL27 IL4R IMMP1L IMMT IMP4 IMPA2 INKA2 INO80 IREB2 IRF2BP2 ITCH ITGB3BP ITM2C ITPKC JMJD6 JPH1 JUN JUND KANSL1L KATNB1 KCMF1 KCNC1 KCNJ13 KCNK13 KCNMB1 KDM1B KDM3B KDM5A KHDRBS1 KIAA0319L KIF1A KLF15 KLF3 KLHL2 KLHL25 KLHL5 KPNA3 KSR1 KTN1 LANCL2 LARP4B LATS1 LCLAT1 LDLRAD4 LENG9 LHFPL3 LHX4 LINGO1 LPAR6 LPCAT3 LRIF1 LRIG1 LRRC27 LRRC9 LRRFIP2 LRRN3 LSR LTBR LYG2 LYPLA1 LYSMD1 MACO1 MAFB MAK MAK16 MALRD1 MAML3 MAP10 MAP2K1 MAP2K5 MAP3K8 MARCHF9 MARCOL MAZ MBD2 MBOAT2 MCU MDC1 MDM2 MED14 MEI4 MERTK METTL26 MFF MFSD1 MGAT4A MGRN1 MIB2 MICU1 MKNK2 MKRN2OS MLANA MLF2 MLX MNAT1 MOGS MOXD1 MPG MRAS MROH8 MRPL3 MRPS21 MRRF MS4A14 MSH3 MT-ATP6 MT-CO2 MT-CO3 MT-CYB MT-ND1 MT-ND2 MT-ND3 MT-ND4 MT-ND5 MTCH2 MTCP1 MTHFD1 MTMR4 MUSK MYADM MYEF2 MYH14 MYO1F MZF1 NAA25 NANP NANS NCBP2AS2 NCKAP5L NDUFA5 NDUFAF8 NDUFB7 NEFL NEFM NFAT5 NIPAL2 NKRF NLN NLRP3 NMD3 NME9 NOCT NOL9 NOMO2 NPC1L1 NPLOC4 NR1D1 NR2C2AP NR2F1 NRP1 NRP2 NSD1 NSG2 NSMCE1 NSRP1 NT5C3A NTAQ1 NUDC NUDT2 NUDT9 NUMB NUP42 NUP93 ODF2 OLFM2 OMD OMG OPRM1 ORAI2 ORMDL1 OSBP OSBPL3 OSTF1 OTULIN OVOL2 P4HA1 P4HTM PACSIN2 PAFAH1B1 PALD1 PAOX PAPOLG PAQR3 PARD3 PARP2 PARP8 PARPBP PARVB PCBD2 PCBP1 PCBP3 PCGF3 PCNX2 PCSK1 PCYOX1L PDE5A PDIK1L PDXDC1 PDZRN3 PEA15 PELI1 PEX14 PFAS PFDN1 PFKFB3 PFN1 PGPEP1 PHACTR1 PHACTR4 PHC2 PHKA2 PHTF1 PHYKPL PIAS2 PIGC PIGU PIK3AP1 PIK3R1 PINK1 PIP5K1A PISD PITPNA PITPNM3 PKD2 PKD2L2 PLA2G4A PLAA PLAC8 PLCG2 PLCL2 PLEKHA1 PM20D2 PMAIP1 PNRC1 POLB POLE2 POLR1B POLR2D POLR3F POLR3H POM121 POMGNT1 POP1 PP2D1 PPA1 PPARGC1B PPIB PPME1 PPP1R35 PPP1R9B PPP3CB PPP6C PRAM1 PREX1 PRIM2 PRKACB PRKCSH PRKD1 PRKD3 PRKRIP1 PRMT7 PRMT9 PRNP PROS1 PROSER3 PRR5 PRR5-ARHGAP8 PRRT3 PSAT1 PSMA3 PSMB2 PSMB7 PSMB9 PSMD10 PSMG1 PSTPIP2 PTCHD4 PTGES3 PTPRJ PTPRM PTPRO PTRH1 PTRH2 PUDP PXN QRSL1 R3HCC1L RAB37 RAB3GAP1 RAB6A RABEPK RAD54L2 RAMP1 RAPGEF3 RARRES1 RASSF2 RB1 RBM47 RBMS2 RBPJ REC114 RECK REDIC1 RELL1 RFTN1 RFX4 RGS18 RGS19 RGS2 RIC3 RIN3 RIOX2 RIPK2 RMC1 RMND5B RNF149 RNF175 RNF19B RNF214 ROMO1 RPA3 RPL13 RPL28 RPL5 RPS6KA2 RRM1 RTN4RL1 RUNX1 RUNX2 SARAF SASH3 SAXO2 SBDS SCAI SCAND1 SCARF1 SCART1 SCG5 SCMH1 SCML1 SCN1A SCRN3 SCUBE3 SDCBP SDHAF1 SEH1L SEMA3A SEMA4A SEMA4D SEPTIN10 SERF2 SERPINB1 SERPINB9 SERPIND1 SERPINH1 SESN3 SETDB2 SF3B3 SFXN3 SGCE SH2D3C SH2D4B SH3PXD2B SH3RF3 SH3TC1 SHOC1 SIGLEC10 SIGLEC9 SIN3A SIPA1L1 SIRPB2 SLBP SLC12A9 SLC1A3 SLC20A2 SLC24A1 SLC25A19 SLC25A30 SLC25A37 SLC25A39 SLC26A5 SLC30A4 SLC30A5 SLC35D4 SLC38A11 SLC39A7 SLC45A1 SLC45A4 SLC50A1 SLC60A1 SLC7A7 SLC9A6 SLCO2B1 SMAGP SMG7 SMIM29 SNAP23 SNCAIP SNCG SNRPD1 SNUPN SNX8 SOD1 SORBS1 SOS1 SOX9 SP100 SPACDR SPARCL1 SPATA1 SPATA21 SPATA6 SPDYE1 SPDYE2 SPDYE2B SPECC1 SPINT1 SPINT2 SPMIP2 SPRED1 SPRTN SPTLC2 SPTSSB SRGAP1 SRSF2 SRSF6 SRSF7 SSC4D SSH2 SSPN SSR1 SSR3 ST6GAL1 STARD9 STAU1 STEAP2 STIM1 STK24 STK32C STMN3 STN1 STOM STS STX12 STXBP2 SULT1C2 SUPT6H SUSD6 TAC4 TACC1 TADA2A TAF1 TAF4B TANK TAPBPL TBC1D10A TBC1D14 TBC1D16 TBC1D19 TBC1D8 TBL1XR1 TBXAS1 TCF7 TCF7L1 TCHP TCTN3 TECR TEFM TESC TESPA1 TEX14 TFEB TG TGFB1 TIMM17A TLE3 TLR2 TM9SF3 TMEM106A TMEM121B TMEM128 TMEM129 TMEM131L TMEM243 TMEM266 TMEM62 TNFSF10 TNFSF14 TNS2 TOB1 TOP3A TOX4 TPM3 TPP1 TPPP TPT1 TRA2A TRAF6 TRAPPC10 TRIB1 TRIM13 TRIM22 TRIM26 TRIM28 TRIM5 TRIP12 TRMT10B TRNT1 TRPM2 TSC22D2 TSHZ1 TSPAN14 TSPAN15 TSPAN16 TSPYL2 TSPYL4 TSTD2 TTC13 TTI2 TUBGCP2 TUBGCP5 TVP23B TXNDC11 TXNDC15 TXNIP TYMP TYW1 TYW1B UBASH3B UBB UBC UBE2B UBE2D2 UBE2D3 UBE2E2 UBE2O UBL3 UBR2 UBTD2 UBXN8 UCK2 UEVLD UGDH UIMC1 UNC80 UPF3A URI1 UROS USHBP1 USO1 USP14 USP42 USP43 USP46 UTP18 UTY VAPB VASN VAT1 VDAC3 VEZT VGLL4 VKORC1L1 VMP1 VOPP1 VPS41 VPS50 VRK2 WAC WDFY3 WDR12 WDR20 WDR3 WDR43 WDR73 WNT5A XXYLT1 XYLB YAP1 YPEL1 YRDC YTHDC1 ZBED4 ZFAND2A ZFR ZKSCAN1 ZKSCAN4 ZMAT3 ZNF112 ZNF136 ZNF142 ZNF146 ZNF185 ZNF2 ZNF213 ZNF302 ZNF335 ZNF414 ZNF430 ZNF449 ZNF490 ZNF565 ZNF595 ZNF627 ZNF682 ZNF710 ZNG1E ZNHIT6 ZP3 ZRANB3 ZSCAN21 ZSWIM6

Column: 41467_2023_37437_MOESM18_ESM.xlsx-b_Mic_geneOverlaps-ADADvsCO
Caption: sAD, TREM2, and ADAD groups compared to controls (Supplementary Fig. 5 and Supplementary Datasets **15**)  Supplementary Dataset 15
Genes (372): ABHD13 ACP6 ACSM5 ACSS1 ACTN1 ADARB1 ADCY10 ADGB ADGRA2 ADGRE5 ADPRM AEBP2 AHSA1 AIFM2 AK3 AKAP8L ALCAM AMMECR1 ANKDD1B ANP32A AOAH AP1G2 AP1S1 AR ARHGAP10 ARID3A ARL14EP ARL5C ARPC3 ASMTL ATG12 ATOH8 ATP5ME ATXN3 AUP1 BAG2 BANF1 BBS9 BBX BIN2 BTN3A1 C12orf76 C13orf46 C16orf86 C17orf67 C2orf69 C8orf88 CALCOCO1 CALCOCO2 CALM2 CAPZB CCDC117 CCDC126 CCDC13 CCDC186 CCNB3 CCNL1 CD4 CD9 CD99L2 CDC42SE1 CDK2AP2 CDK6 CDKL1 CEBPG CEL CEP120 CFAP161 CHGB CHIT1 CHSY3 CLDN4 CLIC5 CMTM4 COL21A1 COL27A1 COQ4 CORIN CPEB2 CRELD1 CROCC CRYZ CTIF CTNND1 CXCL13 CYB561 CYP19A1 CYP2S1 DAP3 DBF4 DEGS2 DEPTOR DGKH DMTF1 DOC2A DOCK3 DPP4 DYM EAF2 EEF1D ELF1 ELMO2 EXOC8 F11R FAM20C FBXO30 FEM1B FGF17 FNDC3B FOXP4 FRMD3 FUT8 GABRD GALNT1 GAPVD1 GAS2 GGT7 GIMAP2 GNG5 GNGT1 GOLGA3 GOLIM4 GRB10 GSTA4 GXYLT2 H4C8 HACD2 HECTD1 IGF1 IL27RA INO80D INTS7 IQCJ-SCHIP1 IQUB IRS1 ITPK1 ITPRID2 IWS1 KCNIP2 KDM8 KLF8 KLHL17 KLHL9 LCORL LEMD3 LIN7C LONRF3 LPL LRMDA LRRC17 LRRC69 LRTM3 LSMEM1 LUC7L2 LVRN MACROD1 MAGI3 MAP3K4 MAP4K1 MAPK13 MAPRE3 MCC METTL27 METTL4 MFSD2A MICB MITF MOB2 MPHOSPH8 MRO MRPS5 MSANTD4 MSH4 MTFMT MTPN MXI1 MYH7B N4BP1 NAA50 NAALADL2 NAB2 NACC2 NBDY NBPF1 NCKAP1L NDUFA3 NDUFB2 NEK1 NEK10 NFATC1 NFYA NIBAN2 NINL NLK NLRX1 NOL7 NQO2 NR6A1 NSUN5 NUCKS1 NUDT14 NUDT17 OARD1 ORC6 OTUD6B OXSR1 P2RX4 P2RX7 PAQR7 PARN PARVG PCED1A PCLO PCMTD2 PCNT PDLIM7 PEX13 PGAM5 PGCKA1 PHF10 PHKG1 PIPOX PKD1L3 PLA2G15 PLCB2 PLEKHA5 PLGLB1 PLIN2 PLOD3 PLXNA1 PMPCB PNPLA6 PNRC2 POGZ POMC PPARA PPP1R14C PPP1R3F PRDX6 PRKCA PRKCQ PRP4K PSME1 PTAR1 PTGER4 PUM1 PURB PXDC1 QPRT RAB3IP RALGAPA2 RANBP6 RAPGEF4 RCN3 RELA RGCC RGL3 RNF170 RNF19A RNPEP RPL34 RPL37A RRAGB RSRC2 RXRA RYBP SAFB2 SAMD4A SERPINF2 SH3GLB1 SHOC2 SIKE1 SKAP2 SKIC3 SLC11A2 SLC17A9 SLC22A14 SLC35F5 SLC38A2 SLC38A9 SLC49A4 SLIT1 SMC6 SNRNP48 SNTB1 SNX16 SNX29 SNX30 SOCS4 SPECC1L SPEF2 SPTBN5 SRD5A3 SRSF11 STING1 STK40 STXBP5 SULT4A1 SUPT7L SYCP2 TAF15 TANGO2 TARBP1 TARDBP TARS3 TATDN3 TBCK TCEAL1 TDRD6 TERF2IP TES TIAM1 TIPE3 TLN1 TMED5 TMEM117 TMEM169 TMEM81 TOPORS TPR TRA2B TRPM7 TTC3 TTC33 TULP3 UBA1 UBAP1L UBE2D4 UFD1 ULK2 UMAD1 UNC13B UPF1 USP39 UTP23 VAMP3 VEZF1 VIM VPS26B VSIG10 WDR64 WWTR1 XYLT1 ZBTB1 ZBTB2 ZBTB40 ZC3H12A ZC3H13 ZC4H2 ZDHHC18 ZDHHC19 ZFAT ZFHX2 ZFP69B ZFYVE28 ZHX2 ZKSCAN8 ZNF362 ZNF366 ZNF471 ZNF518B ZNF554 ZNF579 ZNF608 ZNF652 ZNF684 ZNF76 ZNF77 ZNF776 ZNRF2 ZRANB1 ZYX

Column: 41467_2023_37437_MOESM18_ESM.xlsx-c_EN_geneOverlaps-ADADvsCO_ADADvssAD_APOE
Caption: sAD, TREM2, and ADAD groups compared to controls (Supplementary Fig. 5 and Supplementary Datasets **15**)  Supplementary Dataset 15
Genes (12): ANKRD12 BCL2L13 HPCAL4 NBPF11 PXYLP1 RFX8 RSPO3 SMYD3 SNTG1 SYT12 TNRC6A TYW1

Column: 41467_2023_37437_MOESM18_ESM.xlsx-c_EN_geneOverlaps-ADADvssAD_APOE
Caption: sAD, TREM2, and ADAD groups compared to controls (Supplementary Fig. 5 and Supplementary Datasets **15**)  Supplementary Dataset 15
Genes (14): ART3 CRACDL FNBP1L GRM3 HSP90AB1 IL17RC KYAT1 LRRFIP1 NLK RAPGEF5 RNF115 RYR3 TADA2A YWHAG

Column: 41467_2023_37437_MOESM18_ESM.xlsx-c_EN_geneOverlaps-ADADvsCO_TREM2vsCO
Caption: sAD, TREM2, and ADAD groups compared to controls (Supplementary Fig. 5 and Supplementary Datasets **15**)  Supplementary Dataset 15
Genes (35): ACACA ANKMY1 AZU1 CBY1 COQ4 DRC1 DUSP4 ENTPD5 FLYWCH2 GEMIN8 IDNK KCNH6 LARP4B LDLRAP1 LRRC61 MDM4 MTOR NDUFB1 PALM2AKAP2 PCDHB14 PCYOX1L PDE10A PLAG1 PRDM5 PSD2 RBM3 RHCE RPS5 SOBP SPPL2B TAP1 TIGD5 WNT2 ZNF18 ZNF587

Column: 41467_2023_37437_MOESM18_ESM.xlsx-c_EN_geneOverlaps-ADADvsCO_APOE
Caption: sAD, TREM2, and ADAD groups compared to controls (Supplementary Fig. 5 and Supplementary Datasets **15**)  Supplementary Dataset 15
Genes (29): ACTR3B ADAMTS2 ANKH BCAS3 BICRAL CACNB2 CELF4 CRYL1 CXXC4 DCLK1 DTNB EFR3B EVI5 GALNT17 GATAD2B GMDS GPRIN1 GRIA3 HMGA1 LURAP1 MAFK NME5 RELB SELENOW STAT4 SULT1A1 TAMM41 TM7SF3 TMEM143

Column: 41467_2023_37437_MOESM18_ESM.xlsx-c_EN_geneOverlaps-ADADvsCO_ADADvssAD
Caption: sAD, TREM2, and ADAD groups compared to controls (Supplementary Fig. 5 and Supplementary Datasets **15**)  Supplementary Dataset 15
Genes (108): AFAP1 AGAP4 ASIC4 BMPR1B BORCS5 CAT CCZ1B CDK18 CDKN2AIP CHAF1B CHFR CMC2 COMMD1 CRLS1 DDN DHTKD1 DIAPH2 DST DTWD2 EDA EIF3G ELP6 EPHX2 FAM234A FOXO6 GABRR1 GCKR GOLGA8B HACD1 HGSNAT HNRNPL HRH3 HSD17B14 HTR4 ICA1 IL10RB IL6R JARID2 LAMB1 LAMB2 LUZP2 MAMDC4 MED16 MPPED2 MS4A13 MTFMT MYL11 NBPF12 NES NFATC2IP NIPAL2 NKD1 NPIPB11 NPIPB13 NPIPB4 NUDT4 NUP93 PAM PCBD2 PDPR PDZD2 PHF3 PLIN3 PRLR PTCH2 RASGEF1B RBKS RCL1 REPS1 RHOT2 RMND5B RNF152 RPRM RPS18 RPS6KB1 RTP5 SAMD13 SCIMP SH3PXD2B SH3RF2 SLC12A8 SLC26A3 SLC35D4 SNTB2 SPDYE5 SRGAP2B SRGAP2C SUSD5 TARBP1 TATDN3 TENM1 TMCC1 TMEM132E TMEM231 TRIM9 TTC12 TTC8 TYW1B VCL VWA5B2 ZFPM2 ZNF16 ZNF254 ZNF490 ZNF496 ZNF541 ZNF563 ZNF609

Column: 41467_2023_37437_MOESM18_ESM.xlsx-c_EN_geneOverlaps-TREM2vsCO
Caption: sAD, TREM2, and ADAD groups compared to controls (Supplementary Fig. 5 and Supplementary Datasets **15**)  Supplementary Dataset 15
Genes (74): ABCG1 ADCK5 ALDH5A1 ATAT1 ATOH8 B3GNT2 B9D1 BICDL2 BTRC C2orf68 CAPS CATSPERZ CCDC78 CCR10 CDS2 CHP1 CLDN15 CTCF CYB5R3 DGAT2 DTX1 DYNC2LI1 EDIL3 EIF3CL EIF3L ERVMER34-1 FBXW12 FCHSD1 FN3K GSTCD HBEGF IL17RB IMPG1 ITIH6 LCN12 LIPE MAB21L3 MDGA1 MOV10L1 MYO7A MYT1 NHERF2 NLN NOL10 OPN4 ORC3 PABIR3 PHKG1 PIK3C2B PNPLA5 PREX1 PXN RAD21L1 RBMX2 RGN RHEX SARS2 SCRT1 SEMA3F SLC25A36 SMIM10L2B SPATA21 SRGAP3 STAG1 TEKT5 TTC31 UPP1 WDR31 XAB2 ZMIZ2 ZNF658 ZNF846 ZP3 ZYG11B

Column: 41467_2023_37437_MOESM18_ESM.xlsx-c_EN_geneOverlaps-APOE
Caption: sAD, TREM2, and ADAD groups compared to controls (Supplementary Fig. 5 and Supplementary Datasets **15**)  Supplementary Dataset 15
Genes (648): ABCA2 ABCA7 ABHD12B ACOT11 ACP6 ACSS3 ACTB ADAM12 ADAM15 ADAM22 ADAM23 ADAMTS3 ADD3 ADGRB1 ADGRB2 ADGRL1 ADGRL3 ADK ADRA1B AFDN AFMID AGFG1 AHDC1 ALDH1A1 ALDH1A2 AMN1 ANKMY2 ANKRD27 ANKS1B ANO4 ANO5 ANOS1 ANTKMT ANXA6 AP2A2 APH1B APTX ARC ARF1 ARFGEF2 ARHGAP18 ARHGEF11 ARHGEF12 ARHGEF3 ARHGEF6 ARMC9 ARMH1 ARPC5L ARPP19 ASPH ASXL3 ATCAY ATG4C ATG5 ATP5F1B ATPAF2 ATXN7L1 ATXN7L3 B4GALNT3 BAHD1 BASP1 BICC1 BIN1 BMAL1 BRINP2 BRIP1 BRSK2 BTBD19 C2CD4C C8orf34 CA13 CA3 CACNA1E CACNA1I CACNA2D3 CACNB1 CACNG8 CADPS2 CALM1 CAPS2 CARM1 CCDC85A CCDC91 CD36 CDHR3 CDIP1 CDKL1 CDKN1A CELF5 CEP126 CEP128 CERS5 CFL1 CHD3 CHD5 CHI3L1 CHST11 CIT CLASP2 CLCN7 CLIC5 CLSTN2 CLTA CMIP CNKSR2 CNKSR3 CNNM2 CNTLN CNTN1 CNTNAP4 COG2 COG5 COL16A1 COL26A1 COL5A3 COLGALT2 CPNE5 CPNE6 CPNE8 CRB1 CRIP2 CRISPLD1 CRPPA CSMD1 CSRNP1 CTDSPL CTIF CTNNA2 CTNNA3 CTNND2 CTSF CXXC5 CYP46A1 DCAF6 DCX DENND1A DENND5A DERA DGKZ DHRSX DISP3 DIXDC1 DLG2 DLGAP1 DNA2 DNAH7 DNAJB5 DNMT3A DOC2B DOK6 DOT1L DPF3 DPT DRC8 EEF1A1 EEF1A2 EFHD2 EFNA3 EGR3 EIF1 EIF4A1 EIF5A ELL2 ELMOD3 ELOB ELOVL4 ENO1 ENTREP2 EPB41 EPHX4 EPN2 ESR2 ESRRG ESYT2 ETS2 FAM13C FAM184A FAU FBXO17 FGD4 FGF12 FGF14 FGFR1 FIGN FLRT2 FMN1 FMNL3 FOXJ2 FRMD4A FSTL3 FZD3 GAB1 GABRA3 GABRA5 GABRB1 GABRB2 GABRG2 GABRG3 GALNT14 GARNL3 GATB GFRA1 GHR GNG4 GNG7 GPR153 GPR155 GPR158 GPR3 GPR68 GPX4 GRAMD1B GREM2 GRIA1 GRIA2 GRID2 GRID2IP GRIK2 GRIK3 GRIN1 GRIN2B GRIP2 GRK3 GRM4 GRM5 GTF3C1 GUK1 H3-3B H6PD HAGHL HDGFL3 HEATR4 HECTD2 HERC4 HGF HIC2 HIPK2 HLA-C HMGCLL1 HMGN5 HNRNPLL HRH1 HRK HS3ST2 HS3ST4 HSPG2 HTR1E ICAM5 ID2 IFT88 IGF1R IGSF21 IGSF22 IGSF9B IL1RAPL1 IL1RAPL2 IL34 INPP4B INTS6L IP6K1 IQSEC3 ITGA9 ITPR1 ITPR2 ITPRIP JDP2 JUND KANSL1 KATNAL2 KCNC3 KCNIP4 KCNK2 KCNK6 KCNMA1 KCNQ2 KCNT2 KCTD8 KDM2B KDM5C KDM6B KDM7A KIAA0513 KIAA1671 KIF1A KIRREL1 KITLG KLF10 KLF12 KLKB1 KREMEN1 KSR2 LAMA2 LAMB3 LIN7A LMO3 LNX1 LRBA LRCH1 LRFN2 LRRC7 LRRK1 LRRTM4 LSM11 LSS LTBP4 LURAP1L MAMDC2 MAN1C1 MAP1LC3A MAP1S MAP2K6 MAP3K5 MAP7 MAPRE3 MARK1 MAST1 MAST3 MAST4 MBNL1 MCCC1 MCCC2 MCRIP2 MED12L MEF2C MEGF11 MEIS3 MFSD11 MGAT3 MGRN1 MIA2 MIDN MIPEP MKNK1 MKNK2 MLEC MLLT10 MMP17 MPHOSPH9 MPRIP MROH1 MRPS18C MRTFB MTERF1 MXD1 MYH9 MYO9B NAALAD2 NAIP NAPA NAPEPLD NAV3 NBAS NBEA NCDN NCEH1 NDUFS2 NECAB1 NECTIN1 NEGR1 NEURL1 NHS NIM1K NMNAT2 NNT NPIPB5 NPTXR NR6A1 NRIP3 NRSN1 NRXN3 NSF NSG1 NSMCE2 NUDT3 NUMB OLFM2 OLFM3 OPCML OR2L5 OSBPL10 OSBPL1A OSBPL3 OSTF1 OXNAD1 OXR1 P2RX6 P4HA2 PABPC4 PAK1 PAPSS1 PCBP3 PCCA PCDH7 PCSK2 PDE1A PDE2A PDE4A PDE4DIP PDGFB PDS5B PDXDC1 PEBP1 PFDN2 PFKM PHACTR1 PHF14 PHF24 PHLDB1 PIAS1 PICALM PIM3 PIP5K1B PIP5K1C PIR PLAGL1 PLBD2 PLEKHA1 PLEKHA5 PLEKHM2 PLK3 PLPPR3 PMEPA1 PPDPF PPFIBP1 PPP1R13B PPP1R14C PPP1R15A PPP1R16B PPP1R21 PPP2R1B PPP2R2B PPP3CA PRDX1 PRELID1 PRELID2 PRELID3A PRKAB2 PRKACA PRKAR2B PRKD1 PRUNE2 PSD3 PSMB2 PTGR1 PTMA PTPN1 PTPN14 PTPN2 PTPRF PTPRM PTPRN PURG R3HDM1 R3HDM4 RAB15 RAB37 RAB40C RABGAP1 RAD51B RAD9A RAP1GAP RASA1 RASAL2 RASGEF1C RASGRF2 RASGRP1 RBFOX1 RBM14-RBM4 RERG RETREG2 RGS4 RHCG RHEB RHOA RIPOR2 RNF170 ROBO1 RORA RPE RPN1 RPS6KA2 RPS6KA3 RRAD RRAS2 RSRP1 RTN1 RTN4RL2 RUNX1T1 RYBP SAMD4A SAMD4B SAP30L SASH1 SBF1 SCN8A SDC3 SDCCAG8 SDK1 SEC14L5 SEC61B SEMA6D SERINC3 SERPINI1 SERTAD2 SESN1 SET SFMBT2 SGMS1 SHANK1 SIK2 SIRAL2 SLA SLC10A7 SLC17A7 SLC24A2 SLC24A3 SLC25A22 SLC25A26 SLC2A3 SLC35E3 SLC38A11 SLC4A10 SLC6A17 SLC6A8 SLC7A5 SLC8A1 SLCO2A1 SLCO4C1 SLIT2 SLITRK5 SMARCA2 SMARCA4 SMG6 SMIM17 SMPD3 SMURF1 SNAP25 SNCA SNRPN SNX29 SNX32 SORBS2 SORCS3 SORL1 SOX4 SPATA2L SPNS2 SPRY2 SREBF2 SRGAP1 SRRM3 SSR1 ST8SIA1 STARD9 STK32C STK38 STK40 STMN4 STX1A STX1B STYK1 SUCLG2 SUMO3 SUPT5H SYN1 SYN2 SYNE1 TAF13 TAGLN3 TAMALIN TANGO6 TAPBP TBC1D25 TBL1XR1 TEF TENM4 TESC TESK1 TESPA1 TET3 TFDP2 TGFBR3 TIMP1 TJP1 TLE3 TLN2 TMBIM6 TMEM120B TMEM131L TMEM132D TMEM192 TMEM232 TMEM233 TMEM268 TMEM63B TOLLIP TOP6BL TP53I11 TPCN1 TPK1 TRERF1 TRHDE TRIM14 TSEN15 TSPAN17 TSPAN2 TTC21A TTC6 TTN TWIST2 TYRO3 UBA3 UBASH3B UBE2Q1 UBE3D UCHL1 UCHL3 UGGT2 UGP2 UNC5B UNC80 USH2A USP33 USP35 USP45 USP46 VGF VPS9D1 VSIG10 VSTM2L WDR25 WIPF3 WWC2 XKR4 XKR6 XPNPEP1 XYLT1 YIPF7 YJEFN3 YPEL1 YWHAE ZBTB16 ZFYVE21 ZMIZ1 ZNF248 ZNF385B ZNF407 ZNF692

Column: 41467_2023_37437_MOESM18_ESM.xlsx-c_EN_geneOverlaps-ADADvssAD
Caption: sAD, TREM2, and ADAD groups compared to controls (Supplementary Fig. 5 and Supplementary Datasets **15**)  Supplementary Dataset 15
Genes (165): ABCG2 ABLIM1 ACRBP ACTR1B AOAH ARHGAP26 ARHGAP5 ASXL1 ATP6V1C2 ATP8B4 B4GALT1 BCL9 BOK C2orf92 C5orf34 CALN1 CBR3 CCDC57 CCDC88C CDH13 CDH9 CERKL CHRFAM7A CLBA1 CNN3 CNNM4 CNTNAP3 COL28A1 CRHR2 CYFIP1 DAB1 DACH1 DGKB DGKK DHX35 DOCK9 DPH1 DZIP1L ECHDC2 EDNRB ELAVL2 EMCN EML6 FAM111A FANCM FAT3 FGF9 FHIP1A FOXP2 FRMD5 FSTL5 GALNT2 GDPD1 GEN1 GLE1 GNAO1 GRHL1 GTF2H2 GUCY2C H4C5 HHAT HIBCH HS6ST3 IGSF5 IMPA2 INSYN2B JAK2 KCNAB1 KCTD1 KIAA2012 KIF26B KMO KYAT3 LCLAT1 LGALS9 LOXL1 LRRC37A LRRC43 LRRC63 LRRFIP2 MAN2C1 MAPRE2 MARCHF1 MATN4 MBOAT2 MEIS2 METTL24 MEX3A MICA MIIP MPP7 MRNIP MS4A14 MYH3 MYORG NAGPA NCF1 NEBL NEDD4L NLRX1 NSUN3 NT5M NTRK3 NTSR2 NUSAP1 OGFOD3 PCLO PDE1C PGGHG PKIG PLAT PPARGC1A PRKCA PURB RABL2A RAPGEF3 RCOR1 RGL3 RHOC RNFT1 RPRD1B S100Z SAMD5 SCD5 SEMA3C SEMA3E SERPINB8 SFI1 SIN3A SIPA1 SIPA1L1 SLC25A17 SLC6A7 SLC71A1 SMCO4 SOX2 SOX7 SPR SRGAP2 SRSF12 STXBP6 TANC2 TANGO2 TIGD1 TLE1 TMCO4 TMEM178B TMEM44 TMTC2 TRMU TRPV4 TSTD3P TTC28 TTC38 TTC39C VCAN VPS45 VWA3A ZBED4 ZNF19 ZNF440 ZNF491 ZNF497 ZNF704 ZNF76

Column: 41467_2023_37437_MOESM18_ESM.xlsx-c_EN_geneOverlaps-ADADvsCO
Caption: sAD, TREM2, and ADAD groups compared to controls (Supplementary Fig. 5 and Supplementary Datasets **15**)  Supplementary Dataset 15
Genes (513): ABHD11 ACBD3 ACYP2 ADAT2 ADCYAP1 ADGRE3 ADM5 ADRA2A ADRA2C AEBP2 AGAP5 AGAP6 AGO1 AGO4 AHI1 AHNAK AK8 AKR1B1 AKR7A3 ALDH1L1 ALG8 AMDHD2 ANKEF1 ANKFN1 ANKRD13C ANKRD49 ANLN ANXA4 AP1S3 APLF ARAP1 ARAP3 ARID3B ARID5A ARIH2 ARK2C ARL13B ARRDC1 ARSG ASCC2 ASIC1 ATAD3A ATG10 ATP7B ATR ATXN3 B3GAT2 BAD BBOF1 BCL2L2 BCO1 BDH1 BDNF BRAF C10orf143 C16orf89 C1orf54 C2orf72 CABCOCO1 CADM3 CAPZA1 CATSPER2 CAVIN4 CBARP CBFA2T2 CCDC142 CCDC171 CCDC178 CCPG1 CD44 CD81 CDC123 CDC14A CDC14B CDC25B CDC42EP4 CDCP1 CDH20 CDH23 CDK5RAP1 CENATAC CES2 CES4A CFAP92 CHADL CHID1 CHKA CHST2 CIP2A CKMT1B CLTB CNPY4 COG8 COL20A1 COX7A2L CRLF3 CRTAP CTDSP2 CWF19L1 CXCL13 DAP3 DAXX DCK DCLK2 DCT DDX55 DEF6 DEK DET1 DGKD DGKQ DHDDS DHRS1 DHX33 DLK2 DMAC2L DMGDH DMRTC1B DNAAF1 DNAJA1 DPF1 DYNLT5 ECHDC1 EDDM13 EFHB EHD1 EIF1AX EIF4G3 ELAC2 EME2 ENDOV ENHO EPHA10 ERCC1 EVA1C FAAH FAM222A FAM76A FAM78A FAM78B FANCA FANCD2 FANCG FBXO16 FBXW7 FFAR4 FGF2 FGF7 FIRRM FNBP4 FRMD6 FSIP2 FTCD FTCDNL1 FUT2 FUT9 FYCO1 G6PC3 GABARAP GABARAPL2 GALNT11 GALNT12 GAPVD1 GAS2L3 GBA1 GFAP GIPC1 GIT2 GJB6 GK5 GOLGA8A GOLT1B GON4L GOSR1 GPATCH2 GRAMD1A GRIN2C GRIPAP1 GRK4 GRK6 GSTA4 GTF2H1 GTF2IRD2B GTF3C2 GUSB GYG2 H1-4 H2AZ2 H4C3 HABP4 HAPLN3 HARS1 HCN4 HCRTR2 HDAC8 HIF3A HLA-DMA HMG20B HP1BP3 HSD17B12 HSPA8 ICA1L INPP5B IQCK IRS2 ISG20L2 ITPA JMJD1C JUN KBTBD6 KCNG3 KCNJ9 KCNK12 KCNK4 KCTD13 KCTD20 KIF21B KIF9 KLF15 KLHDC10 KLHL27 L2HGDH LARP1B LAT LATS1 LDB2 LENG9 LETM2 LIN28B LIN52 LIN7C LITAF LMF2 LOC102724023 LPXN LRP5 LRRIQ4 LUC7L MAK16 MAP3K6 MAPK8IP2 MCEE MCF2L2 MESP1 METTL22 MIF4GD MINDY1 MLXIPL MMP15 MORN4 MROH8 MSANTD3-TMEFF1 MT-ND2 MTA3 MTARC2 MXD4 MYL5 MYO5C NACAD NACC2 NALF2 NANS NBL1 NCAPH2 NFASC NFS1 NGB NHERF1 NIPSNAP2 NOD1 NOL9 NOP2 NOX4 NOXA1 NPEPL1 NQO2 NR4A3 NUP85 NVL OLFML2B OPRK1 ORAI2 OSBP OSGEP OSMR PAAF1 PAFAH1B3 PAK3 PAMR1 PCDH10 PCDHB4 PCED1B PCNX2 PCSK5 PCYT1A PDCD2L PDZD4 PEA15 PEBP4 PECAM1 PFKFB1 PGAM5 PHACTR4 PHF7 PI16 PIF1 PIGB PIGL PINX1 PIP5K1A PISD PKD1 PKD2 PLCE1 PLCG2 PLPP7 PLXNC1 PMS2 PNKP PNMA3 PNRC1 POFUT2 POLR2E POLR3C POM121 POM121C PPARA PPFIBP2 PPIH PPP1R1A PPP1R9A PPP6R2 PRDM16 PREP PRIMA1 PRKN PRKX PRPS1 PSEN1 PTPN9 PUS1 PYCR3 PYGO1 QRICH1 QTRT1 QTRT2 RAB1B RAB3D RAB6B RAD54L2 RAPGEFL1 RBM4 RBM6 RBMS2 RCAN3 RCC1L RELA RFLNA RGL1 RGP1 RGPD8 RGS9 RIN1 RIN3 RINT1 RIPK1 RMP64 RNF19B RNF38 RNF5 ROMO1 RPL13 RPL13A RPL3 RPLP1 RPRD2 RPS13 RPS19 RPS27 SAP130 SAP30BP SARM1 SCAI SCARF1 SCART1 SCFD2 SECISBP2 SEMA7A SENP2 SGCZ SGTA SH3D19 SHC3 SHISA4 SHISA6 SHLD2 SIL1 SIRT2 SLC13A3 SLC16A10 SLC16A6 SLC17A5 SLC17A9 SLC25A29 SLC25A37 SLC27A6 SLC31A1 SLC35G2 SLC38A7 SLC60A2 SLC68A1 SLC6A13 SLC6A20 SLC6A9 SMIM8 SMN1 SMN2 SMTN SMYD1 SNN SNX31 SOHLH1 SOWAHA SOX6 SPATA31H1 SPATA7 SPDYE16 SPMIP2 SPMIP7 SPON2 SPRY4 SSBP2 STAC3 STN1 SUGP1 SULT1A2 SUMF1 SUMF2 SUPT3H SYT11 TBC1D19 TBC1D3L TEC TECPR2 TEDC1 TFCP2 TFEB TGOLN2 TIMM23B TLCD3B TM7SF2 TMC5 TMC7 TMEM120A TMEM134 TMEM203 TMEM86B TNFRSF14 TOB1 TPPP TRAF3 TRIM25 TRIP4 TRMT1 TRMT61B TSC22D3 TSLIG1 TVP23A TXNDC15 UBAP2 UBE2G1 UBE2QL1 UBIAD1 UBQLN4 UNC5C UNC79 USP18 USP4 VEZT VMP1 VPS35L VPS37D WBP1L WDR93 WDR97 WFIKKN1 WIPF2 WNK3 WNT4 WTIP WWC1 WWC3 WWP2 YBEY ZBTB45 ZC3H12D ZCCHC9 ZFAND4 ZFP14 ZFP64 ZNF140 ZNF215 ZNF235 ZNF280C ZNF441 ZNF449 ZNF488 ZNF562 ZNF596 ZNF691 ZNF707 ZNF721 ZSCAN1

Column: 41467_2023_37437_MOESM18_ESM.xlsx-d_IN_geneOverlaps-ADADvsCO_ADADvssAD
Caption: sAD, TREM2, and ADAD groups compared to controls (Supplementary Fig. 5 and Supplementary Datasets **15**)  Supplementary Dataset 15
Genes (283): ABHD13 AEBP2 AGAP3 AHI1 AHNAK AK8 AKAP11 AMDHD2 AMER2 ANKS3 ARHGAP5 ARPP19 ARSG BAIAP2 BBLN BBS10 BCAS3 BDH1 BEAN1 BICRAL BLTP3A BMI1 BMPR2 BRAF BUD31 CALN1 CATSPER2 CBFA2T2 CCDC24 CCP110 CCPG1 CDKN1B CEBPB CENATAC CEP126 CEP290 CES4A CGGBP1 CIRBP CKMT1B CLEC2L CLTCL1 CNTN1 CRLF3 CXXC4 DACH1 DCLK1 DEPTOR DHDDS DHTKD1 DHX57 DNAJA1 DNAJB1 DNM1L DNM3 DOCK9 DONSON DPF1 DPH6 DST DTNB DUS2 EFNB3 EIF5A ELAVL4 ENTPD5 ERCC3 ETFA EVA1C EXD3 FAAP100 FAF1 FAM153A FAM43A FAM76A FAM81A FLYWCH2 FNBP4 FOSL2 FUT9 FXR2 GALNT17 GAPVD1 GFAP GOLGA8A GOLGA8B GPATCH8 GPRIN1 GRIA2 GRINA GRK4 GTF2IRD2B H1-10 H2AC6 H4C3 HCN4 HDAC8 HDGFL3 HERC1 HGSNAT HIVEP2 HNRNPL HP1BP3 HPCAL4 HSPA8 HSPB1 HTR2C ICA1 IFT38 INAFM1 IQCK IRF2BP2 ITGB8 KCNJ3 KCTD12 KIF1A L2HGDH LIMA1 LRCH3 LUZP1 MAP1A MAPK8IP1 MAPK8IP2 MAZ MBOAT7 MCL1 METTL24 MIB1 MRFAP1L1 MROH1 MTFMT NCAM2 NCDN NFATC2IP NFX1 NIPSNAP2 NOMO3 NPIPB11 NR2C1 NRXN2 NUDT11 NUFIP2 NVL P4HTM PAPOLA PCSK1N PCSK7 PDPR PDZD4 PEA15 PEG10 PELP1 PHF3 PIGL PIGU PIP5K1A PIP5K1C PISD PKD2 PLCG2 PLPPR2 PLXNC1 PNMA8A PNRC1 POM121C PPP1R9B PPP6R2 PRKD1 PRKN PRKRIP1 PRRT1 PSIP1 PSMC1 PSMD10 PTGES3 PTMS PTOV1 PURB PXK QTRT1 RAB6B RABEPK RAD54L2 RASGEF1B RASGRF2 RBFOX2 RBM3 RBM6 RCOR3 RDH11 RFT1 RGMB RHBDD2 RIF1 RIMS3 RMND5A RNF6 RNFT2 RNMT RPL18 RPL27 RPL27A RPL3 RPL37A RPRD2 RPS18 RPS2 RPS5 RSAD2 RTF1 RYBP SARM1 SBDS SEPTIN10 SEPTIN3 SFI1 SH2B1 SHC3 SHLD2 SLC13A3 SLC26A3 SLC32A1 SLC6A8 SLC7A6 SNX4 SPDYE16 SPDYE3 SPESP1 SPRYD3 SRPK2 SSTR2 STIP1 SYN1 SYT11 SYT12 TAF15 TAF4B TANGO6 TARBP1 TFCP2 THRA TIMM23B TMC7 TMCC1 TMTC2 TNRC6A TPM3 TPPP TPR TRIM9 TRIP4 TSPYL1 TTF1 TUBGCP5 TVP23B TXNDC11 TYW1 UBA52 UBL3 UBQLN4 USF2 USP40 VEZT VMP1 VPS9D1 WBP2NL WHRN WSB1 XPO1 XYLB YWHAG ZBTB33 ZCCHC12 ZFP14 ZFP37 ZFR2 ZNF329 ZNF483 ZNF518B ZNF562 ZNF638 ZNF706 ZNF821
